Paper: PMC6143559
Source: Rummagene, which extracts columns of genes from supplementary tables. Genes are given as human symbols even where the study used another organism, and not in the table's order.

Column: 41598_2018_Article_32351.nxml--Target_gene
Caption: gene ribosomal protein L13a (RPL13a), as previously described4, using the predesigned sequence-specific primers (Table **2**)  List of primer sequences used for RT-PCR analysis in this studyRPL13aAntisenseG6PCPCK1CD36FASNFOXO1FOXO6AXL
Genes (7): AXL CD36 FASN FOXO1 FOXO6 G6PC1 PCK1
